Gene lists read by software from the paper's tables and supplementary files (Rummagene). Names were converted to human gene symbols, whatever the organism studied; row order is not kept.

Genes (17): ACP5 BIRC5 CCL20 CCL5 CSF3 DNMT1 DNMT3A DNMT3B GHRL GREM1 IL2RB PLAC8 RPLP0 SFRP1 TNFSF9 UHRF1 WNT5A
Column: jci-132-150533-s158.xlsx-Sheet2-Supplemental_Table_4
Caption: Supplemental table 4

Paper: PMC9151705
